Paper: PMC5857612
Source: Rummagene, which extracts columns of genes from supplementary tables. Genes are given as human symbols even where the study used another organism, and not in the table's order.

Column: main.nxml--Gene
Caption: the usage of 10,338 PDB entries (the sum of the “entries” column in Supporting **Table 1**)  The summary of 30 proteins described in the main text among 300 human proteins analyzed by DSA. Each full-length value, used for calculation of length (%), contains both the signal and activation peptide parts, if they are presentAKR1B1AKR1B10AMY2AB2MB4GALT1BCKDHABCKDHBCA1CA2CA13CALM1CTSBCTSKCTSSCYP2A6DDB1FNTAFNTBGLTPHIST1H2ABNAGAPRKACARANGAP1RBP2SOD1TOP1ADORA2AADRB2CNR1HTR2B
Genes (30): ADORA2A ADRB2 AKR1B1 AKR1B10 AMY2A B2M B4GALT1 BCKDHA BCKDHB CA1 CA13 CA2 CALM1 CNR1 CTSB CTSK CTSS CYP2A6 DDB1 FNTA FNTB GLTP H2AC4 HTR2B NAGA PRKACA RANGAP1 RBP2 SOD1 TOP1

Column: mmc2.xlsx-supporting_table_1-Gene
Caption: Supporting_tThe length(%) of RNASE2 is corrected. ELOB and HASPIN are re-sorted.ables_V2
Genes (290): AADAT ACADM ACAT1 ACP1 ADORA2A ADRB2 AGO2 AGXT AIFM1 AKR1B1 AKR1B10 AKR1C2 AKR1C3 AKR1D1 AKT1 AKT2 ALB ALDH2 ALDH7A1 AMY1A AMY2A ANG ANXA5 AP2B1 APCS APEX1 ARF6 ARG1 ARHGDIA ATAD2 AURKA B2M B4GALT1 BBOX1 BCAT2 BCHE BCKDHA BCKDHB BIRC5 BMP2 BTK CA1 CA13 CA2 CAB39 CALM1 CAPNS1 CBL CCNA2 CCNC CCNT1 CD207 CD38 CDC42 CDK2 CES1 CHEK1 CHIA CHIT1 CHKA CLIC1 CNR1 CRABP2 CREBBP CSNK2A1 CTDSP1 CTNNB1 CTSB CTSK CTSS CYGB CYP2A6 DAO DCK DDB1 DHFR DHODH DOT1L DPP4 DTYMK DYRK1A EED EGLN1 EIF4E ELANE ELOB ENO2 EPHX2 ESRRG F9 FABP1 FABP3 FABP4 FBP1 FCN2 FDPS FECH FGB FGF1 FGG FKBP1A FNTA FNTB FOLH1 FTH1 GATM GBA1 GLA GLS GLTP GOPC GP1BA GSK3B GSR GSTA1 GSTM2 GSTP1 H2AC4 H4C1 HADH HASPIN HBA1 HBB HDAC8 HGF HIF1AN HINT1 HK1 HLA-A HLA-DRA HLA-E HMGCR HMOX1 HNRNPA1 HPGDS HRAS HSD11B1 HSD17B1 HSP90AA1 HSPA8 HTR2B IDE IDH1 IDO1 IL1B ITGA2B ITGAM JAK1 KAT2B KDM1A KDM1B KDM4D KEAP1 KHK KMT5A KRAS L3MBTL1 LCN2 LDHA LGALS1 LGALS3 LGALS7 LTA4H LTC4S LTF LYZ MAOB MAP1LC3B MAPK1 MCL1 ME2 METAP1 METAP2 MGLL MIF MMP13 MMP8 MPO MR1 MTAP MTERF1 NAGA NAMPT NFATC2 NQO1 NQO2 NR1H4 NR3C2 NT5C2 NT5M NTMT1 NUDT1 OGG1 PAH PAK4 PARK7 PBRM1 PCNA PDE10A PDE2A PDE4B PDE4D PDE9A PDHA1 PDHB PFKFB3 PIM1 PIR PKM PLA2G2A PLA2G7 PLAU PNMT PNP POLB POLI POLL PPARD PPARG PPIA PPIF PPIP5K2 PPM1A PPP1CA PPP2CA PPP2R1A PPP5C PRDX4 PRDX5 PRKACA PRMT5 PRSS3 PRSS8 PTGDS PTGES PTPN1 PUM1 RAB11A RAB1A RAC1 RAN RANGAP1 RBKS RBP2 RBP4 RHOA RNASE2 RORC SERPINA1 SERPINC1 SERPINE1 SETD7 SFTPD SIRT3 SIRT5 SMO SMYD2 SMYD3 SOD1 SOD2 STK24 SULT1A1 SUMF1 TDG TGFBR1 THRB TNFSF13B TOP1 TP53 TP73 TPI1 TPSB2 TRIM24 TTR TXN TYMS U2AF2 UBE2D2 UBE2I UBE2N UBE2V2 UGDH UMPS UNG UROD VDR VHL WARS1 WDR5 YWHAZ
